Gene lists read by software from the paper's tables and supplementary files (Rummagene). Names were converted to human gene symbols, whatever the organism studied; row order is not kept.

Genes (5): BRAF, CHEK2, NF1, RB1, JAK2
Column: cro-0015-0078.nxml--Gene
Caption: nuclear medicine bone scan confirmed multifocal active lesions consistent with bony metastasis. Daily abiraterone **1**  Genomic alterations identified using FoundationOne®Liquid testingBRAFNF1CHEK2JAK2RB1

Paper: PMC8921912
